Paper: PMC4321784
Source: Rummagene, which extracts columns of genes from supplementary tables. Genes are given as human symbols even where the study used another organism, and not in the table's order.

Column: v1.xml-Table_1-Cytokines_pg_ml; v1.xml-Table_2-Cytokines_pg_ml
Genes (6): IL6, CCL4, CCL3, CXCL10, IL10, CCL2
